Paper: PMC7069355
Gene lists read by software from the paper's tables and supplementary files (Rummagene). Names were converted to human gene symbols, whatever the organism studied; row order is not kept.

Column: Table_1.xlsx-Supplementary_Table_1-Unnamed_4
Caption: 1 cell lines [embryonic stem cells (H1-hESC), B-Lymphocyte (GM12878), and myelogenous leukemia cell (K562)] (**Supplementary Table 1**)  Click here for additional data file
Genes (24): SPI1 ATF3 SIX5 ETS1 SRF SP1 BCL11A MYC EP300 USF2 NFYA REST RXRA TCF12 MEF2A JUN TAF1 ZBTB33 NFYB E2F4 TBP CTCF CEBPB BCL3
